Gene lists read by software from the paper's tables and supplementary files (Rummagene). Names were converted to human gene symbols, whatever the organism studied; row order is not kept.

Genes (14): GRIA1 GRIA2 GRIA3 GRIA4 GRIK1 GRIK2 GRIK3 GRIK4 GRIK5 GRIN1 GRIN2A GRIN2B GRIN2C GRIN2D
Column: 41389_2018_98_MOESM2_ESM.docx-0-GENE_NAME
Caption: or xCT showed the highest relative expression levels among glutamate transporters (Supplementary data, Table **S1**)  Relative expression from microarray profiling using two human melanoma cell lines (C8161 and UACC903) treated or not treated with riluzole (25μM)

Paper: PMC6234219
